Gene lists read by software from the paper's tables and supplementary files (Rummagene). Names were converted to human gene symbols, whatever the organism studied; row order is not kept.

Genes (38): ABCA5 BMPER DDAH2 DDIT4 ETV5 GFRA1 HMCN1 HOXA10 HOXB2 HOXB5 HOXB9 ITM2C LAMA4 MARCKSL1 MMP23B NBAS NBL1 NR2F1 OSR1 PCBP4 PDGFC PHLDA1 RBPJ RHPN1 RPL5 RPS4X SCG5 SHISA3 SIX1 SIX2 SOBP SOX4 TCF7L2 TUBA1A UBE2E3 UCHL1 UNC5B WASF3
Column: pone.0270380.s004.xlsx-NPCa-GeneSymbol
Caption: a list of all genes expressed in Wilms cell lines (<1000) are found in **S3 Table**  Genes expressed in Wilms cell lines (<1000) from all Hochane clusters.(XLSX)  Click here for additional data file

Genes (22): AMD1 ARL4D BAG3 BAMBI CACYBP CHORDC1 DEDD2 DNAJA1 DNAJB1 EGR1 HES1 HSP90AA1 HSP90AB1 HSPA1A HSPA8 IER2 IFRD1 INSIG1 MRPL18 RGS2 TCEAL7 ZFAND2A
Column: pone.0270380.s004.xlsx-NPCb-GeneSymbol
Caption: a list of all genes expressed in Wilms cell lines (<1000) are found in **S3 Table**  Genes expressed in Wilms cell lines (<1000) from all Hochane clusters.(XLSX)  Click here for additional data file

Genes (80): ANP32B ANP32E ARHGAP11A ARL6IP1 ASF1B AURKA BCL2L12 CCNA2 CCNB1 CCNB2 CDC20 CDC6 CDCA2 CDCA3 CDK5RAP2 CENPA CENPF CENPW CHAF1A CKAP2 CKS1B CKS2 DDX39A DEK DHFR DLGAP5 DTYMK ECT2 EXOSC8 GINS2 GTSE1 H1-10 H2AZ1 H2BC9 H4C3 HDAC2 HJURP HMGB1 HMGB2 HMGB3 HMMR ILF2 JPT1 MAD2L1 MCM10 MIS18A MND1 MYBL2 NCAPG NDC80 NEK2 NSD2 NUSAP1 OIP5 ORC6 PBK PHF19 PIF1 PIMREG PKMYT1 PLK1 POP7 PSIP1 PTTG1 RAD21 RNF26 RTKN2 SAP30 SKA2 SRSF2 SRSF3 STMN1 TMPO TPX2 TROAP TTK UBE2C UBE2S UHRF1 ZNF714
Column: pone.0270380.s004.xlsx-NPCd-GeneSymbol
Caption: a list of all genes expressed in Wilms cell lines (<1000) are found in **S3 Table**  Genes expressed in Wilms cell lines (<1000) from all Hochane clusters.(XLSX)  Click here for additional data file

Genes (884): AAMP ACTB ACTG1 ACTN4 ACTR1B ACTR3 ADD3 ADI1 ADM ADO ADPRS ADRM1 AGRN AHCYL1 AHNAK AJUBA AKAP17A AKAP9 AKT2 ALCAM ALG5 ALKBH7 AMOTL2 ANAPC16 ANKRD11 ANKRD12 ANXA2 ANXA5 ANXA7 AOPEP AP2M1 AP3S1 APH1A APLP2 APRT ARF1 ARF3 ARF6 ARFGAP2 ARFGAP3 ARHGDIA ARHGEF12 ARID3A ARID4B ARID5B ARL3 ARL6IP4 ARLN ARMCX3 ARPC2 ARPC5 ARPP19 ASMTL ATF4 ATOX1 ATP2C1 ATP5F1C ATP5MC2 ATP6AP1 ATP6AP2 ATP6V0B ATP6V0D1 ATP6V1D ATP6V1E1 ATP6V1G1 ATP6V1H ATXN10 ATXN2 B3GAT3 BAD BAIAP2 BANF1 BAZ2A BBX BCAM BCKDK BCLAF1 BEX2 BEX3 BEX4 BLOC1S1 BLOC1S2 BNIP2 BNIP3L BOLA1 BPNT2 BRD2 BRD7 BRK1 BSDC1 BSG BST2 BUD31 C11orf58 C15orf61 C1D C1orf122 C1orf35 C3orf38 C8orf58 CALCOCO1 CALM2 CALR CAP1 CAPN2 CAPNS1 CAPZA2 CAPZB CAST CBLB CBX6 CCDC12 CCDC28B CCNDBP1 CCNI CD151 CD164 CD46 CD59 CD63 CDC42EP1 CDC42EP2 CDC42EP3 CDC50A CDIPT CDKN1B CDKN1C CDV3 CFL1 CFL2 CHCHD2 CHD3 CHD4 CHD9 CHMP2A CHMP3 CHMP4B CHMP5 CHPT1 CHTOP CHURC1 CIAO2B CIB1 CIRBP CIRSR CITED2 CKB CLDND1 CLIP3 CLK1 CLPTM1 CLTB CMTM3 CMTM6 CNBP CNPY2 COA8 COMMD3 COMMD7 COMT COPS6 COPZ1 COQ10B COX6A1 COX6C COX7A2 COX7A2L COXFA4 CPEB4 CPNE1 CPXM1 CRBN CRELD1 CRIM1 CRYAB CSNK2B CSRP1 CTBP1 CTDSP1 CTNNA1 CTNNAL1 CTNNBIP1 CTSD CTTNBP2 CUTA CXCL12 CXXC5 DAD1 DAG1 DAZAP2 DBP DCAF8 DCTN6 DDIT3 DDR1 DDRGK1 DDX17 DDX24 DDX5 DEAF1 DERL2 DHX36 DMAP1 DNAJB12 DNAJB2 DNAJB4 DNAJB6 DNAJB9 DNAJC15 DNAJC3 DNAJC30 DRAP1 DRD4 DST DSTN DUSP1 DUSP10 DUSP14 DUSP23 DYNLL1 DYNLRB1 DYNLT1 DYNLT3 EAPP EBAG9 ECH1 ECHDC2 EDF1 EEF2 EFEMP1 EFNB1 EFNB2 EHD4 EI24 EID1 EIF1 EIF1AY EIF2B3 EIF3G EIF4A2 EIF4G2 EIF4H EIF5 EIF6 ELF2 ELOB ELOC ELOVL1 ELOVL5 ENSA ENY2 EPHX1 ERG28 ERI3 ERLEC1 ERP29 ERP44 ESD EZR F3 FAM174A FAM174C FAM177A1 FAM32A FAT1 FBXO3 FBXO7 FBXO9 FDFT1 FERMT2 FGF1 FIS1 FKBP2 FNBP1 FNDC3B FOS FOXC1 FOXC2 FOXO3 FRAT2 FXR1 FYN GABARAPL2 GADD45A GAS1 GAS6 GET1 GHITM GIPC1 GMDS GNB2 GNG5 GOLGA4 GOLGA7 GOLGB1 GOLIM4 GPAA1 GPC6 GPR108 GRHPR GRN GSN GSPT1 GSTA4 GTF2A2 GULP1 H1-0 H2AC6 H2AJ H2BC21 H3-3A H3-3B HAGH HDGF HEXA HIGD1A HIGD2A HINT1 HIPK2 HMG20B HMGCS1 HMGN1 HMGN3 HNRNPA2B1 HNRNPC HP1BP3 HRAS HSBP1 HSBP1L1 HSP90B1 HSPA12A HTRA1 IAH1 ID3 ID4 IDH3B IER3IP1 IFT43 IGF2BP2 IGFBP2 IL10RB IL11RA ILK IMP3 INSIG2 IP6K2 IRF2BPL ISCU ITFG1 ITGA3 ITGB1 ITGB1BP1 ITM2B JARID2 JKAMP JMJD8 JTB JUN JUP KANK1 KDELR2 KIF5B KLC1 KPNA6 KRCC1 KRT10 KTN1 LAMA5 LAMP1 LAMP2 LAPTM4B LEPROT LGALS8 LITAF LMAN2 LMNA LOXL1 LRFN4 LRP10 LRPAP1 LRRC8A LTAP1 LTBP4 LUC7L3 MAF1 MAFB MAFG MAGEH1 MAN1A2 MANBAL MAP1LC3A MAPK1IP1L MAZ MBOAT7 MCRIP1 MCUB MEA1 MED21 MED4 METAP2 METTL26 MFAP1 MGAT4B MIB1 MIEN1 MKRN1 MKRN2 MLEC MLF2 MLXIP MME MOAP1 MOB4 MORF4L1 MPHOSPH8 MRFAP1 MRGPRF MRPL28 MRPL43 MRPL51 MRPL55 MRPS18A MSMO1 MT1X MTDH MTIF3 MTRES1 MXD4 MXRA8 MYADM MYH9 MYL12B MYL6 MYL9 MYO1C MYO1E N4BP2L2 NAB2 NAPA NCSTN NDFIP1 NDN NDRG1 NDUFA11 NDUFA13 NDUFA3 NDUFA5 NDUFAF3 NDUFB10 NDUFB11 NDUFB2 NDUFB4 NDUFB6 NDUFB7 NDUFB8 NDUFC2 NDUFS4 NDUFV2 NECAP2 NECTIN2 NEDD8 NEDD9 NEMF NES NFE2L1 NFE2L2 NFIC NFKBIA NHERF1 NHERF2 NIPSNAP3A NME3 NOC2L NOL7 NPC2 NRIP1 NSFL1C NSMCE1 NSRP1 NT5C NUCB1 NUDT2 OAZ1 OCIAD1 ORMDL1 OS9 OST4 P4HB P4HTM PABPN1 PAFAH1B1 PAIP2 PAK1 PALLD PALS1 PAPOLA PAPSS1 PARD6G PARK7 PARVA PC PCBD1 PCBP1 PCBP2 PCMT1 PCMTD2 PCNP PCYOX1 PDCD6 PDE4DIP PDHB PDIA3 PDK2 PDLIM2 PDLIM5 PDLIM7 PDPN PEF1 PEX19 PFDN2 PFKL PGAM1 PGK1 PHACTR4 PHF3 PHIP PHLDB1 PHPT1 PIGT PIN1 PKIG PLCE1 PLD3 PLEKHA3 PLS3 PLTP PLXNB2 PMVK PNISR PNKD PNMA1 PNRC1 PODXL POLA2 POLR2L POMP PON2 PPCS PPHLN1 PPIG PPP1CA PPP2CA PPP2CB PPP2R1A PPP2R2B PRDX2 PRDX6 PRKAR1A PRKCI PRMT2 PRMT6 PRRC2C PRUNE2 PSAP PSENEN PSMA1 PSMA5 PSMB1 PSMB2 PSMB5 PSMB7 PSMC1 PSMC4 PSMC5 PSMC6 PSMD3 PSMD6 PSMD8 PSME1 PTBP3 PTGES3 PTMA PTMS PTOV1 PTTG1IP PUF60 RAB14 RAB18 RAB1A RAB2A RAB5A RAB5C RAB6A RAB7A RABAC1 RAC1 RAD23A RAF1 RAMP1 RASSF7 RASSF8 RBBP6 RBM22 RBM39 RBM42 RBM7 RBMS1 RBPMS RBX1 RCAN1 RCHY1 RCN2 RDX REEP5 RFC1 RGS10 RGS3 RHBDD2 RHEB RHOA RIPOR1 RNASEH2C RNF11 RNF114 RNF13 RNF139 RNF145 RNF220 RNF5 RNF7 RNH1 RO60 RPL22L1 RPL36AL RPN1 RPN2 RPS19BP1 RSRC2 RTL8A RTL8C RWDD1 S100A13 SAMD11 SAP18 SBDS SBF2 SCAMP2 SCAND1 SCARB2 SCD5 SCP2 SCYL1 SDC2 SDF4 SDHC SDHD SEC11C SEC61G SEC62 SEL1L SELENOT SEMA3B SERF2 SERINC1 SERINC3 SERINC5 SERTAD1 SERTAD3 SESN2 SF1 SF3B1 SF3B2 SF3B5 SFT2D1 SGCB SGCE SH3GLB1 SH3RF1 SHISA2 SKP1 SLC25A4 SLC39A1 SLC3A2 SLC48A1 SLC9D1 SMARCC2 SNAPIN SNRPG SNRPN SNW1 SNX17 SOD1 SON SORBS3 SPAG7 SPARC SPCS1 SPCS2 SPINT2 SPPL2A SPTAN1 SQOR SQSTM1 SRP14 SRRM2 SRSF10 SRSF5 SRSF8 SRSF9 SSB SSBP2 SSNA1 SSR4 ST13 ST3GAL1 ST6GALNAC3 ST6GALNAC6 STARD3NL STARD7 STT3B STUB1 STX7 SUB1 SULF1 SUMO1 SUMO2 SUPT4H1 SYF2 SYNGR2 SYNPO TAF3 TAF7 TAGLN2 TAPBP TAX1BP1 TBCA TBCB TBCC TBXAS1 TCEA1 TCEA2 TCEAL3 TCEAL4 TCEAL9 TCF21 TCF25 TCF7L1 TCTA TEAD3 TERF1 TERF2IP THAP8 TIMM17B TIMP1 TJP1 TLN1 TM2D1 TM2D2 TM9SF2 TM9SF3 TMBIM4 TMBIM6 TMCO1 TMED1 TMED10 TMED2 TMED4 TMED9 TMEM106B TMEM11 TMEM115 TMEM128 TMEM129 TMEM134 TMEM141 TMEM14C TMEM179B TMEM18 TMEM205 TMEM208 TMEM219 TMEM222 TMEM42 TMEM50A TMEM50B TMEM59 TMEM80 TMEM9 TMEM98 TMEM9B TMOD3 TMSB4X TNFRSF1A TPI1 TRAM1 TRAM2 TRAPPC1 TRAPPC4 TRIB2 TRIOBP TRIR TRMT112 TSC22D3 TSEN34 TSG101 TSNAX TSPAN3 TSPAN31 TSPAN4 TSPAN5 TSPAN6 TSPYL1 TSR2 TUBB2A TULP4 TXNIP TYRO3 UBB UBC UBE2B UBE2D2 UBE2D3 UBE2G2 UBE2L3 UBE2M UBE2R2 UBL3 UBL5 UBL7 UBXN1 UBXN4 UFC1 UFD1 UNC119 UQCR10 USP11 USP16 VAPA VASN VCP VDAC2 VEGFA VGLL4 VIM VKORC1 VMA22 VPS25 VPS28 VWA1 WAC WASF2 WASHC1 WBP2 WDR13 WDR33 YAF2 YIPF3 YIPF6 YPEL3 YPEL5 YWHAB YWHAE YWHAQ YWHAZ YY1 ZC3H15 ZCRB1 ZDHHC12 ZDHHC4 ZFAND6 ZFP36L2 ZFPL1 ZFR ZFTRAF1 ZMAT5 ZNF22 ZNF24 ZNF428 ZNF503 ZNF580 ZNF706 ZNHIT1 ZNRF3 ZYX
Column: pone.0270380.s004.xlsx-Pod-GeneSymbol
Caption: a list of all genes expressed in Wilms cell lines (<1000) are found in **S3 Table**  Genes expressed in Wilms cell lines (<1000) from all Hochane clusters.(XLSX)  Click here for additional data file

Genes (33): AHCY ARL2 ENO1 GAPDH GSTO1 LSM3 MAGOHB MIF NDUFS5 NME1 PAICS POLR2I POLR3K PPIE PRIM2 RFC5 ROMO1 RPA3 RPL18A RPL22 RPL23A RPL26 RPL31 RPL35 RPL39 RPLP0 RPS15A RPS17 RPS24 RPS3A RPS5 SNRPD1 SNRPD2
Column: pone.0270380.s004.xlsx-Prolif-GeneSymbol
Caption: a list of all genes expressed in Wilms cell lines (<1000) are found in **S3 Table**  Genes expressed in Wilms cell lines (<1000) from all Hochane clusters.(XLSX)  Click here for additional data file

Genes (36): ACAT2 ACOT7 CSRP2 FANCI FBL FEN1 HES4 HNRNPA3 HNRNPAB HNRNPD LBR LSM4 LSM5 MACROH2A1 MAD2L2 MCM7 MGST1 MTHFD2 NASP PA2G4 PHGDH PPIA RAN RANBP1 RFC4 SLBP SMS SNRNP25 SNRPB SNRPF SSRP1 TMEM97 TOMM40 UPF3B VRK1 YBX1
Column: pone.0270380.s004.xlsx-PTA-GeneSymbol
Caption: a list of all genes expressed in Wilms cell lines (<1000) are found in **S3 Table**  Genes expressed in Wilms cell lines (<1000) from all Hochane clusters.(XLSX)  Click here for additional data file

Genes (18): ADAMTS1 ANK3 APEX1 BEX1 CADM1 CCND1 DSP FBXO17 GLIPR2 HNRNPA1 KAZN KDM2B PAX8 PPA1 RPL15 RPS13 RPSA SFRP2
Column: pone.0270380.s004.xlsx-RVCSBa_b-GeneSymbol
Caption: a list of all genes expressed in Wilms cell lines (<1000) are found in **S3 Table**  Genes expressed in Wilms cell lines (<1000) from all Hochane clusters.(XLSX)  Click here for additional data file

Genes (22): AKIRIN1 CD24 EEF1A1 MITF NOP53 RACK1 RPL12 RPL13A RPL18 RPL23 RPL29 RPL3 RPL7 RPL7A RPL8 RPS18 RPS19 RPS27 RPS27A RPS7 RPS9 SLC25A25
Column: pone.0270380.s004.xlsx-SSBm_d-GeneSymbol
Caption: a list of all genes expressed in Wilms cell lines (<1000) are found in **S3 Table**  Genes expressed in Wilms cell lines (<1000) from all Hochane clusters.(XLSX)  Click here for additional data file

Genes (119): AIMP1 ARF5 ARL1 ATP5F1A ATP5MF B9D1 BIRC6 BTF3 BUD23 C1QBP C5orf15 CANX CCN2 CCT5 CCT7 CELF2 CMBL CNDP2 COL13A1 COPE CREG1 CYC1 DDOST DDX1 DNAJC10 DNMT3A DYNC2I2 E2F3 EIF3A EIF3M EIF4A1 EIF4E EIF5A EMILIN2 EWSR1 FBLN2 FBXO21 FDXR FOXP1 FRAS1 G3BP1 GALNT2 GCSH GOLM1 HDHD2 HM13 HNRNPK HNRNPM HS3ST3B1 HSD17B10 IARS1 IL13RA1 KDELR1 LAMB1 MAGED1 MDH2 MMADHC MRPL40 MTPN NDUFA8 NDUFB9 NID2 NOTCH2 NUDCD2 NUDT9 OLA1 OLFML2A ORC4 OSTC PAPPA PCDH9 PDHA1 PDIA4 PDIA6 PFDN6 PLOD2 POGLUT1 PPIB PRDX3 PRMT1 PSMA4 PSMB6 PSMC2 PSMD1 PSMD11 PTS PXDN RAD23B RAP1GDS1 REXO2 RTRAF SEC11A SEC13 SEC61B SELENOH SET SLC16A1 SLC25A3 SLC35H1 SNRPC SORL1 SPCS3 SRI SSBP1 SSR3 TCEAL8 TIAL1 TIMM8B TLE1 TOMM22 TPM1 TRAPPC6A TXNL4A UFL1 UNC50 UQCRFS1 VDAC1 XRCC6 ZMPSTE24
Column: pone.0270380.s004.xlsx-SSBpod-GeneSymbol
Caption: a list of all genes expressed in Wilms cell lines (<1000) are found in **S3 Table**  Genes expressed in Wilms cell lines (<1000) from all Hochane clusters.(XLSX)  Click here for additional data file

Genes (420): AAAS ACOT13 ACOT7 ACP1 ACTL6A AHCY AKR1A1 AKR1B1 ALDH7A1 ANP32A ANP32B ANP32E APEX1 ARL2 ASF1B ASPM ATIC ATP5MC3 ATP5MF ATP5PO AURKB BANF1 BCL7A BEX1 BEX2 BIRC5 BRD8 BUB1 BUB1B BUB3 C21orf58 CADM1 CAMTA1 CBS CBX3 CBX5 CCDC167 CCDC34 CCNB1 CCNB2 CCT2 CCT3 CCT4 CCT5 CCT6A CCT7 CCT8 CD24 CD320 CDC123 CDC20 CDCA3 CDCA5 CDH2 CDK1 CDK4 CDKN3 CENPE CENPF CENPH CENPK CENPM CENPN CENPW CHCHD3 CHEK1 CHN1 CKAP2 CKS1B CKS2 CLNS1A CLTA CNOT7 COMMD4 COPE COX5A CPSF3 CRABP2 CSE1L CSTF3 CSTPP1 CUTA CYC1 DBN1 DCTPP1 DDAH2 DDX1 DDX39A DEK DHFR DLGAP5 DNAJC9 DNALI1 DNMT1 DPCD DPY30 DTYMK DUT DYNC2I2 DYNLT2B EBP ECT2 EID1 ENO1 EXOSC8 EXOSC9 EZH2 FADS1 FANCD2 FBL FBXO5 FDPS FEN1 FKBP3 FUBP1 FUS G3BP1 GADD45GIP1 GCSH GFRA1 GGH GINS2 GMNN GPS1 GPX4 GTSE1 H2AX H2AZ2 H2BC9 H4C3 HADH HAS2 HAUS1 HDAC2 HELLS HINT1 HJURP HMGA1 HMGA2 HMGB2 HMGB3 HNRNPD HNRNPL HNRNPM HNRNPR HOXB2 HOXB5 HOXC10 HSPBP1 IDH2 IGF2BP1 ILF2 ILF3 ISYNA1 ITGB3BP ITM2C JPT1 KARS1 KIF11 KIF15 KIF22 KIF2C KPNA2 LAMA4 LAPTM4B LIG1 LSM4 LSM5 LSM7 LYPD1 MACROH2A1 MACROH2A2 MAD2L1 MAD2L2 MAGOHB MARCKSL1 MCM2 MCM3 MCM4 MCM5 MCM7 MDH1 MEST METTL26 MIS18A MIS18BP1 MKI67 MND1 MRPL11 MRPL12 MRPL14 MRPL3 MRPL38 MRPL51 MRPL52 MRPL9 MRPS26 MRPS34 MSH2 MTHFD1 MYL6B NAA38 NAE1 NASP NAXE NBAS NCAPD2 NCBP2 NDC80 NDUFAB1 NDUFAF8 NDUFB3 NDUFB9 NDUFS3 NDUFS5 NDUFS6 NDUFS8 NHP2 NIPSNAP1 NME1 NONO NOP56 NSD2 NUCKS1 NUDC NUDT15 NUDT16L1 NUDT5 NUF2 NUSAP1 NUTF2 OCIAD2 ODC1 OIP5 OLA1 ORC6 PA2G4 PAFAH1B3 PAICS PARP1 PBK PCLAF PCNA PCSK1N PDCD5 PDGFC PEG10 PFKP PGAM1 PHB1 PHB2 PHF19 PHGDH PIMREG PIN1 PMF1 PNN POLD2 POLR2E POLR2G POLR2I PPIL1 PPM1G PPP1CA PPP2R1A PRC1 PRDX2 PRKDC PRMT1 PRPF31 PSAT1 PSIP1 PSMA2 PSMA3 PSMA4 PSMA6 PSMA7 PSMB1 PSMB2 PSMB3 PSMB5 PSMB6 PSMC1 PSMC3 PSMC5 PSMD4 PSRC1 PTBP1 PTGES3 PTMS PTOV1 PTPMT1 PTPN14 PTTG1 RAB34 RAD51AP1 RAE1 RAN RANBP1 RBM8A RBMX RCN2 RFC2 RFC3 RFC4 RNASEH2A RNPS1 RPA3 RPAIN RPL39L RRM1 RRM2 RTN3 RTRAF RUVBL1 RUVBL2 S100A13 SAAL1 SAE1 SARNP SELENOH SERBP1 SET SF3B2 SHISA2 SHISA3 SHMT2 SINHCAF SIVA1 SIX1 SIX2 SKA2 SLC38A1 SLF1 SLIRP SMARCA4 SMARCB1 SMARCE1 SMC2 SMC3 SMC4 SNRNP25 SNRNP40 SNRPA SNRPA1 SNRPB SNRPC SNRPD1 SNRPD2 SNRPD3 SNRPE SNRPF SNRPG SOX11 SPAG5 SRP9 SRSF1 SRSF2 SRSF7 SSBP1 SSRP1 STIP1 STOML2 STRAP SUMO1 SUPT16H TACC3 TCERG1 TECR THOC3 THYN1 TIMCC TIMM17B TIMM50 TK1 TMEM237 TMPO TMSB15A TMSB15B TNFRSF19 TOMM34 TOMM5 TOMM6 TOP2A TPRKB TPX2 TRMT112 TROAP TSPAN6 TTK TUBB TUBB2B TUBB3 TUBB4B TUBG1 TUFM U2AF1 UBE2C UBE2E3 UBE2I UBE2T UCHL1 UHRF1 UPF3B UQCRC1 USP1 VDAC2 VPS72 VRK1 WASF3 WDR18 WDR54 XRCC1 XRCC5 XRCC6 YWHAE YWHAQ ZNF516 ZNF738 ZWINT
Column: pone.0270380.s006.xlsx-Wang_CM_Genes_Wilms_cutoff1000-GeneSymbol
Caption: authors and the full list of genes from each cluster expressed is found in **S5 Table**  Genes expressed in Wilms cell lines (<1000) from all Wang clusters.(XLSX)  Click here for additional data file

Genes (109): ANXA11 ANXA2 ANXA3 AP1M2 AQP2 AQP3 ARL6IP5 ASAH1 ATP1B1 ATP6V0E1 BHLHE40 BTG2 CAPG CD24 CD46 CD9 CDK2AP2 CLU CNDP2 COMT COX17 CRIP1 CRIP2 CRYL1 CTSH CYB5A CYFIP2 DHRS7 DMKN DSTN EMX2 EPS8L2 FGL2 FXYD5 GDF15 GPRC5C GRN GSTK1 GSTM3 H1-2 HES1 HIP1R HLA-C ID1 IQCK IQGAP1 IVNS1ABP JUP KCNJ15 KRT18 KRT19 KRT7 KRT8 KTN1 LGALS3 LGALS3BP LIMCH1 LRPAP1 LRRFIP1 LYPD6B MGST3 MNS1 MYO6 NDRG1 NEDD4L NMB PAX8 PERP PFKFB3 PGK1 PHLDA2 PNKD PPARG PPFIBP2 PRPS2 PTGR1 PTGS1 PTPRF RALBP1 RASSF7 RDH10 RTN3 RTN4 S100A10 S100A2 S100A4 S100A6 SAT1 SCP2 SCPEP1 SDC4 SEC62 SLC16A5 SLC2A1 SLC38A1 SLC67A1 SPATS2L SPINT2 SYNGR2 TECR TMBIM1 TMBIM6 TMED4 TMED5 TMEM205 TOB1 TPD52L1 TSPO ZFP36
Column: pone.0270380.s006.xlsx-CD_genes-GeneSymbol
Caption: authors and the full list of genes from each cluster expressed is found in **S5 Table**  Genes expressed in Wilms cell lines (<1000) from all Wang clusters.(XLSX)  Click here for additional data file

Genes (37): ANXA4 AP1M2 ARID5B ATF3 ATP1B1 ATP5IF1 ATP6V0B BEX2 BTG2 CD24 CD9 COX5A CRYL1 CYB5A DMKN DSP EZR HIPK2 IVNS1ABP KRT18 KRT19 KRT8 LIMCH1 LRPAP1 LTAP1 MAFF MRPS6 MYO6 NDUFC1 OCIAD2 PERP PTPN13 S100A13 SDC4 SLC25A4 SPINT2 TNFRSF12A
Column: pone.0270380.s006.xlsx-DT-genes-GeneSymbol
Caption: authors and the full list of genes from each cluster expressed is found in **S5 Table**  Genes expressed in Wilms cell lines (<1000) from all Wang clusters.(XLSX)  Click here for additional data file

Genes (301): ABHD4 ABLIM1 ACAA1 ACAA2 ACADVL ACAT1 ACOT13 AFTPH AGPAT2 AGPAT3 AGT AHCY AHCYL1 AIFM1 AIG1 AIMP1 AK4 AKR1A1 AKR1C3 ALDH2 ALDH3A2 ALDH6A1 AMN ANK3 ANPEP ANXA4 AP1G1 APOE APOM ARHGAP18 ARID5B ARL6IP1 ASAH1 ASS1 ATP1B1 ATP5F1D ATP5IF1 ATP5MC3 ATP5PD ATP5PF ATP6V0A1 ATP6V0C ATP6V1B2 ATP6V1D ATP6V1F AURKAIP1 BCAM BCAP31 BDH2 BEX1 BEX2 BICC1 BIN1 BIVM BKGD BLVRA BNIP3 BPHL BSG CALM3 CAMK2D CAMK2N1 CAT CD164 CD24 CD46 CDH6 CDK2AP2 CERS2 CES2 CETN2 CFDP1 CHCHD10 CHST13 CISD1 CITED2 CLIC4 CLINT1 CLU CMBL CNDP2 COMMD8 COX7B CPPED1 CRAT CRYL1 CRYZ CTSB CYB5A DAB2 DAD1 DBI DCXR DDAH1 DDIT3 DDX10 DECR2 DPY30 DSEL DSP DUSP23 DYNLRB1 EBP ECH1 ECHDC2 ECHS1 ECI2 EFHD1 EIF6 EML4 EMX2 ENOSF1 EPS8 EPS8L2 ERBB2 ETFB EZR FAH FAHD1 FAM174C FAM20C FARP1 FAT1 FBXL5 FHOD3 GALM GATD3 GCAT GGH GGT1 GK GLRX GLS GLUD1 GOLGB1 GRHPR GSTK1 HERPUD1 HEXB HIGD2A HINT1 HIP1R HLA-A HMGCL HMGN3 HOOK2 HSBP1L1 HSD17B14 HSPA9 ID4 IMPA2 ITM2C KCNJ15 KGD4 KIF13B KIF9 KLHDC2 KRT18 KRT8 LACTB2 LAMA5 LAMB1 LAMP2 LEPROT LGALS3BP LMBRD1 LMO7 LRPAP1 MAF MDH1 MET METTL9 MGST2 MGST3 MICOS13 MIX23 MLEC MME MOAP1 MORN2 MPST MRPL43 MRPS28 MSRA MT1E MT1G MT1X MTCH2 MYO6 NCOA7 NDFIP2 NDRG1 NDUFA5 NDUFB9 NDUFC1 NEDD4L NET1 NEU1 NFE2L1 NHERF1 NIT2 NPC2 NTN4 NUCB1 NUDT14 NUP214 OCIAD2 ODC1 OSBPL8 P4HA1 PAF1 PAX8 PCBD1 PCK2 PCSK1N PCYOX1 PCYT2 PDPK1 PDXDC1 PEBP1 PEPD PGRMC2 PHGDH PLEKHA1 PLEKHA5 PLIN2 PLOD2 PMM1 PNP PPARA PPFIBP1 PPP1R16A PRR13 PSMA2 PTGR1 PTPN13 PTTG1IP RBPMS RDH10 RIDA RIPK4 RNF181 RPS27L RTN4 S100A10 SAT2 SCAND1 SCRN2 SDC4 SEPHS2 SERPINF1 SETD3 SIGIRR SLC16A4 SLC25A1 SLC25A36 SLC25A5 SLC35D2 SLC37A4 SLC39A14 SLC39A4 SLC3A2 SLC4A4 SNX29 SNX5 SORBS2 SPATS2L SPINT2 SPP1 STRADB STRBP STX3 SUCLG1 TAX1BP1 TCEA3 TECR TGIF1 TIMCC TM7SF2 TMBIM6 TMED4 TMEM120A TMEM141 TMEM150A TMEM205 TMT1A TPMT TRIM44 TRIM6 TTC38 TUBB4B TUBG1 TUBGCP2 UGCG UQCR10 USP40 VPS35 YTHDC1 ZBTB20 ZDHHC9 ZNRF3
Column: pone.0270380.s006.xlsx-PT_genes-GeneSymbol
Caption: authors and the full list of genes from each cluster expressed is found in **S5 Table**  Genes expressed in Wilms cell lines (<1000) from all Wang clusters.(XLSX)  Click here for additional data file

Genes (117): ACAA2 ACP1 AFDN ALDH7A1 ANXA4 ARL3 ATIC ATP5IF1 ATP5MC3 ATP5ME ATP5PF BCL7A BEX1 BEX2 BSG CADM1 CBS CBX5 CCNB1IP1 CD24 CETN2 CFAP298 CISD1 CKB CLTA CLU COX5A COX7A2L CSTPP1 CUTA CYB5A DDR1 DMKN DNALI1 DPCD DPM3 DPY30 DSP DYNLT2B EMX2 ERG28 FRAS1 GATD3 GNG11 GPS1 HINT1 HIPK2 HMGA1 HMGA2 HOXB3 HOXD8 ID4 ILF3 ITM2C JAG1 JUP KRT18 KRT19 KRT8 LSM4 MCM7 MDH1 MPST MRPL23 MRPS33 MYO6 NAA38 NDUFA5 NDUFB10 NDUFB9 NDUFS8 NHERF1 NIPSNAP1 OCIAD2 ODC1 PAFAH1B3 PAX8 PCBD1 PHGDH PLEKHA1 PLXNB1 POLR2H PPA1 PPP1R16A PRDX2 PRMT1 PSMA2 PTBP3 PTGR1 PTPN13 PTPRF RASSF7 RCN2 RPA3 RTN3 S100A13 SCAND1 SINHCAF SLC37A4 SMARCD1 SMS SNRPA SNRPE SPINT2 SUCLG1 TECR TIMM17B TIMM8B TM7SF2 TOMM6 TRAPPC6A TUBB2B UCHL1 UFC1 UQCR10 UQCRH YWHAE
Column: pone.0270380.s006.xlsx-PD_genes-GeneSymbol
Caption: authors and the full list of genes from each cluster expressed is found in **S5 Table**  Genes expressed in Wilms cell lines (<1000) from all Wang clusters.(XLSX)  Click here for additional data file

Genes (86): AEBP1 AHNAK ANXA1 ANXA2 ASPN BGN C1R C1S CALD1 CAVIN1 CCDC80 CFD CFH COL12A1 COL16A1 COL4A1 COL5A1 COL5A2 COL6A1 COL6A2 COL6A3 CPE CXCL12 CYBRD1 DCN DKK3 ELN EPB41L2 FBLN1 FBLN2 FBLN5 FBN1 FGF7 FHL1 FMOD FN1 FSTL1 GPC6 GSN IGFBP3 IGFBP4 IGFBP5 KCTD12 LAMA4 LAMC1 LGALS3 LHFPL6 LOX LRP1 LTBP4 LUM MAP1B MATN2 MFAP5 MGP MMP2 NFIA NFIB NUPR1 OLFML2B PAMR1 PCOLCE PLAC9 PLSCR4 PMP22 POSTN PPIC PRDX4 PRRX1 RBMS3 RCN3 RNASE4 S100A10 S100A6 SERPINE2 SERPINF1 SLIT3 SRPX STOM SULF1 SVEP1 TAGLN THBS2 THY1 TIMP1 VCAN
Column: pone.0270380.s006.xlsx-MG_genes-GeneSymbol
Caption: authors and the full list of genes from each cluster expressed is found in **S5 Table**  Genes expressed in Wilms cell lines (<1000) from all Wang clusters.(XLSX)  Click here for additional data file

Genes (80): ARL4D ATF3 ATF4 BAG3 BRD2 BTG2 C1S CACYBP CCL2 CCN1 CCN2 CCNL1 CDKN1A CREM CRYAB CYCS CYP1B1 DCN DDX3X DNAJA1 DNAJA4 DNAJB1 DNAJB4 DNAJB6 DUSP1 EGR1 EGR2 EIF4A3 GADD45B GEM HBEGF HERPUD1 HSPA1A HSPD1 HSPE1 HSPH1 ICAM1 IER2 IFRD1 IGFBP7 INSIG1 IRF1 JUN JUNB KLF10 KLF2 KLF4 LMNA LUM MAFF MAP1LC3B MCL1 MOXD1 MRPL18 NAMPT NFKBIA NFKBIZ NR4A1 NR4A3 PPP1R15A PRSS23 RARRES2 SAT1 SELENOK SERTAD1 SFRP1 SGK1 SIK1 SLC2A3 SLC38A2 SOCS3 SQSTM1 TCEAL9 TCF21 THBS1 TNC TSC22D1 TSPYL2 ZFAND2A ZFP36
Column: pone.0270380.s006.xlsx-LH_genes-GeneSymbol
Caption: authors and the full list of genes from each cluster expressed is found in **S5 Table**  Genes expressed in Wilms cell lines (<1000) from all Wang clusters.(XLSX)  Click here for additional data file

Genes (126): ACTR2 ADAP2 ANXA1 ARHGDIB ARPC1B ARPC2 ARPC3 ARRB2 BCL2A1 BID BTG1 CAP1 CASP1 CD36 CD44 CD68 CD83 CDKN1A CEBPB CEBPD CELF2 CFLAR CMTM6 CNPY3 COTL1 CREG1 CREM CST3 CTSB CTSD CYBA CYRIB DAB2 DAZAP2 DNAJA4 DNAJB1 DPP7 DUSP1 EFHD2 ELF1 EZR F13A1 FCER1G FCGRT FGL2 FXYD5 GADD45B GLIPR1 GLRX GLUL GNAI2 GPSM3 GPX1 GRB2 GRN HBEGF HCLS1 HLA-A HLA-B HLA-C HLA-DPB1 HLA-DRB1 HLA-E HSPH1 ICAM1 IER3 IER5 IFI16 IFI30 INSIG1 JUNB KCTD12 KLF2 KLF4 KLF6 LGMN LY96 MAF MCL1 METRNL MFSD1 MGAT1 MXD1 MYO9B NAMPT NCF2 NFKBIA NFKBIZ NINJ1 NLRP3 NPC2 NR4A1 NR4A3 OTUD1 PDE4B PLAUR PNRC1 PPP1R15A PPP1R18 PREX1 PYCARD RAC2 RGS10 RGS2 RHOG RILPL2 RNASET2 RUNX1 S100A4 SAT1 SDCBP SERPINB1 SGK1 SH2B3 SH3BGRL3 SOD2 SQSTM1 SRGN STK4 TACC1 TNFAIP3 TPM3 TPP1 VSIR WIPF1 ZFP36
Column: pone.0270380.s006.xlsx-IMM-genes-GeneSymbol
Caption: authors and the full list of genes from each cluster expressed is found in **S5 Table**  Genes expressed in Wilms cell lines (<1000) from all Wang clusters.(XLSX)  Click here for additional data file

Genes (37): CALD1 CALU CD248 CDH11 CNN3 COL1A1 COL5A2 COL6A2 COL6A3 CXCL12 EDNRA EMCN FBN2 FLNA FLRT2 FSTL1 HMGA2 ISLR LRRC17 MAGED2 MEIS1 MEIS2 MEST MYH10 NOTCH2 NR2F2 OLFML3 PCDH18 PCOLCE PDGFRA PLAC9 PXDN RBP1 SNAI2 TPM1 TPM2 VCAN
Column: pone.0270380.s006.xlsx-EM_genes-GeneSymbol
Caption: authors and the full list of genes from each cluster expressed is found in **S5 Table**  Genes expressed in Wilms cell lines (<1000) from all Wang clusters.(XLSX)  Click here for additional data file

Genes (100): A2M ADAM15 ADCY4 AFAP1L1 ANXA2 APOLD1 ARHGAP29 ARHGEF15 CAV1 CAVIN2 CDC37 CLEC14A COTL1 CRIP2 DYSF ECE1 EFNB2 ELK3 EMCN EMP1 ENG EPAS1 F2R FCGRT FKBP1A FLT1 FN1 GARRE1 GNAI2 GNG11 GSN HES1 HLA-A HLA-B HLA-E HYAL2 IFI16 IGFBP4 IGFBP5 IL6ST IRX3 ITGA5 ITGB1 JUP KLF2 LDB2 LIMCH1 LRRC32 LUZP1 MGST2 MSN NEDD9 NFIB NHERF2 NPDC1 NRP2 PDIA5 PLAT PLK2 PLPP3 PLXND1 PMP22 PODXL PRCP PROCR PTPRM PTTG1IP PXN RDX RHOC ROBO4 S100A10 S100A16 S100A6 SDCBP SEC14L1 SERPINB6 SERPINH1 SGK1 SLC2A3 SMAGP SPTBN1 STOM TACC1 TCF4 TEK TFPI TGFBR2 TGM2 TIMP3 TM4SF1 TMEM204 TPM3 TSPAN14 UACA UTRN VAMP5 VAT1 WARS1 WWTR1
Column: pone.0270380.s006.xlsx-ED_genes-GeneSymbol
Caption: authors and the full list of genes from each cluster expressed is found in **S5 Table**  Genes expressed in Wilms cell lines (<1000) from all Wang clusters.(XLSX)  Click here for additional data file

Genes (43): ANGPT1 BGN CALD1 CDH11 CLDN11 CNN2 COL4A1 COL6A3 COX7A1 CTSC CYP1B1 DCN EFEMP2 EMCN FBLN5 FLRT2 FSTL1 IGFBP7 LRRC17 MAGED2 MATN2 MEIS1 MFAP4 MMP2 MOXD1 MYH10 MYL9 MYLK OLFML3 PCDH18 PCOLCE PDGFRA PLAT PRSS23 PTN RARRES2 SFRP1 SH3BGRL TCF21 TGFBI TNC TPM1 TPM2
Column: pone.0270380.s006.xlsx-RI_genes-GeneSymbol
Caption: authors and the full list of genes from each cluster expressed is found in **S5 Table**  Genes expressed in Wilms cell lines (<1000) from all Wang clusters.(XLSX)  Click here for additional data file

Paper: PMC9870146 (part 3 of 3)
